Paper: PMC12197726
Source: Rummagene, which extracts columns of genes from supplementary tables. Genes are given as human symbols even where the study used another organism, and not in the table's order.

Column: vetsci-12-00584.nxml-Table_2-Investigated_Marker
Genes (7): CLEC4E, CXCL8, GAPDH, IL15RA, PTX3, SOCS3, TLR2

Column: vetsci-12-00584.nxml-Table_5-Gene
Genes (6): CLEC4E, CXCL8, IL15RA, PTX3, SOCS3, TLR2
